Gene lists read by software from the paper's tables and supplementary files (Rummagene). Names were converted to human gene symbols, whatever the organism studied; row order is not kept.

Genes (77): ATOH8 BMP4 BMPR1A BMPR2 CDC73 CHRD COL11A1 COL12A1 COL4A2 COL5A1 COL5A2 COL6A1 COL7A1 COL8A1 CRB2 CTNNB1 DUSP1 DUSP4 DUSP5 EOMES EPB41L5 EXOC4 EXT2 EYA1 EYA2 FGFR1 FGFR2 FHL2 FN1 FOXC2 GATA6 HNF1B HOXA11 ITGA2 ITGA3 ITGA4 ITGA5 ITGA6 ITGA7 ITGA8 ITGAV ITGB1 ITGB2 ITGB4 ITGB5 KDM6A KIF16B LAMA3 LAMB1 LAMB3 LEF1 MESP1 MESP2 MMP2 MMP9 NANOG NF2 NOG NR4A3 PAF1 PAX2 POFUT2 POU5F1 PRKAR1A SEBOX SETD2 SIX2 SMAD2 SMAD3 SOX2 SOX7 TAL1 TBXT TLX2 TXNRD1 WNT11 WNT3A
Column: mmc3.xlsx-Sheet1-Gene
Caption: present in 229 lines from 176 donors, details of which can be found in **Table S2**  Table S2. Details of iPSC lines with rare and deleterious SNVs in genes that regulate germ layer development and/or cell adhesion, related to Figure 2D

Genes (30): BMP4 BMPR1A BMPR2 CHRD COL11A1 COL4A2 COL5A1 COL6A1 CRB2 DUSP5 EOMES EXOC4 FGFR1 FGFR2 GATA6 HOXA11 ITGA2 ITGB4 ITGB5 MESP2 MMP2 NF2 NOG POU5F1 SMAD2 SOX2 TBXT TLX2 WNT11 WNT3A
Column: mmc3.xlsx-Sheet2-Unnamed_2

Paper: PMC8581167
